Gene lists read by software from the paper's tables and supplementary files (Rummagene). Names were converted to human gene symbols, whatever the organism studied; row order is not kept.

Genes (33): ADCY6, ALDH4A1, AP3S2, ARRB1, BBC3, CD58, DCC, DKC1, DMD, DNM3, EIF4G3, ERBB4, FBXW7, FGF14, HBS1L, HNF4A, HNRNPK, HS6ST3, IGF1R, LIFR, MRE11, NFYC, NMNAT1, NOTCH1, PATJ, PPP3CA, RPS6KA2, SCP2, SIPA1, SREBF1, TRAF2, UMPS, VTI1A
Column: pone.0121507.s004.xls-Sheet_1_-_Table_1-Gene_Symbols
Caption: that many of the here analyzed host genes are linked to signal transduction pathways (**S1 Table**)  Mapping of host-targeting intronic miRNA host genes to the KEGG ontology pathways.(XLS)  Click here for additional data file

Paper: PMC4370670
